Paper: PMC8261504 (part 100 of 183)
Source: Rummagene, which extracts columns of genes from supplementary tables. Genes are given as human symbols even where the study used another organism, and not in the table's order.

Column: ADVS-8-2101458-s006.xlsx-S_Table_8_1_TCGA-Unnamed_60
Caption: Supporting Table 8.1  Click here for additional data file
Genes (1852): AAMDC, ABCA1, ABCA6, ABCA8, ABCB1, ABCC2, ABCG1, ABHD5, ACACA, ACAT1, ACE, ACIN1, ACKR3, ACOT13, ACOT7, ACOX3, ACTG1, ACVR1, ACVRL1, ADA, ADAM23, ADAM28, ADAMTS1, ADAMTS13, ADAMTSL3, ADAP2, ADCY6, ADCY8, ADCY9, ADGRG6, ADH1B, ADH5, ADH7, ADIPOQ, ADM, ADRA2A, ADRA2B, ADRB1, ADRB2, AFF4, AGAP1, AGFG1, AGPAT1, AGR3, AJUBA, AKAP12, AKAP13, AKR7A2, AKT1, ALAS1, ALB, ALDH1A2, ALDH2, ALDH7A1, ALDH9A1, ALDOA, ALG13, ALKBH3, ALOX5, ALOX5AP, ALX1, AMIGO2, AMN, AMPD3, ANAPC5, ANK3, ANKH, ANKS1B, ANO4, ANP32E, ANPEP, ANXA1, ANXA11, ANXA2, ANXA4, ANXA5, ANXA9, AP2A2, APAF1, APBB1, APH1A, APLP2, APOB, APOE, APOOL, AQP1, AR, ARF3, ARF4, ARFGEF1, ARFGEF2, ARG1, ARHGAP21, ARHGAP29, ARHGAP39, ARHGAP5, ARHGAP6, ARHGAP8, ARHGDIB, ARHGEF18, ARHGEF5, ARID4B, ARID5B, ARIH1, ARIH2, ARK2C, ARL14EP, ARL4C, ARL6IP1, ARMC3, ARMC8, ARNT, ARRDC3, ARTN, ASAH1, ASB2, ASH1L, ASNS, ATF2, ATF3, ATF5, ATF6, ATIC, ATM, ATP1A2, ATP1B3, ATP1B4, ATP2A2, ATP5F1B, ATP5F1D, ATP5PD, ATP6V0A1, ATP6V0A4, ATP6V0C, ATP8A1, ATP8A2, ATP8B1, ATP8B4, ATP9A, ATP9B, ATR, AUH, AUTS2, B2M, B3GALT1, B3GNT2, BAD, BAIAP2, BARD1, BAX, BAZ1B, BCAN, BCL11A, BCL2L11, BCL7A, BDKRB2, BGLAP, BGN, BHLHE40, BIRC3, BLM, BLNK, BLOC1S1, BLVRB, BMERB1, BMP3, BMP5, BNC2, BNIP3, BNIP3L, BOP1, BPNT2, BRD4, BSG, BTG1, BTG2, BTG3, BTN2A1, BTN2A2, BZW2, C11orf24, C18orf21, C19orf53, C1QA, C1QBP, C3, C3orf52, C4A, C5AR1, C8orf58, CA12, CA6, CACNA1E, CACNA1S, CACNG3, CAD, CALCR, CALM2, CALR, CAMK2B, CAMKK2, CAND2, CAPG, CAPZA2, CARD11, CASP10, CASP4, CASP8, CAST, CAT, CAV1, CAV2, CBFA2T3, CCAR1, CCDC167, CCDC43, CCDC71L, CCDC88C, CCL11, CCL20, CCL21, CCL22, CCL7, CCL8, CCN2, CCNA2, CCNB1, CCNB2, CCNC, CCND1, CCNE2, CCNG2, CCNH, CCNI, CCNO, CCRL2, CCT5, CD1A, CD1D, CD28, CD3E, CD40LG, CD55, CD59, CD63, CD68, CD7, CD82, CDC25C, CDC42, CDC42EP4, CDC5L, CDC6, CDCA3, CDCA7L, CDH2, CDH8, CDK1, CDK2, CDK4, CDK7, CDKN1A, CDKN1B, CDKN1C, CDKN2A, CDKN2B, CDKN3, CDS2, CDT1, CEACAM1, CEBPB, CEBPD, CELF1, CELSR2, CENPA, CENPE, CENPF, CENPL, CENPP, CENPV, CEP55, CETN2, CFH, CFHR3, CFHR4, CFLAR, CFP, CGA, CHD3, CHD4, CHD6, CHEK1, CHFR, CHI3L1, CHKB, CHMP1A, CHPT1, CHRM3, CHRNA7, CHRNB1, CHST1, CHST15, CIB1, CIRBP, CITED2, CKAP2, CKAP4, CKB, CKS1B, CLASP2, CLASRP, CLCF1, CLDN1, CLDN16, CLDN3, CLDN7, CLDN8, CLEC2B, CLEC4D, CLEC7A, CLIC6, CLK1, CLTB, CLTRN, CNN1, CNOT12, CNOT9, CNP, COG6, COL11A2, COL16A1, COL17A1, COL3A1, COL4A2, COL5A2, COL6A1, COL6A3, COL9A2, COL9A3, COLEC12, COP1, COPG1, COTL1, COX4I1, COX6C, CPA3, CPN1, CPNE7, CPPED1, CPT1B, CPT1C, CRABP2, CREBBP, CRIP1, CRK, CRYAA, CRYAB, CRYGA, CSE1L, CSF1, CSF2, CSF2RB, CSK, CSMD1, CSNK1D, CSNK1G2, CSNK2A1, CSRP2, CTCF, CTDP1, CTHRC1, CTNNA2, CTNNB1, CTPS1, CTSB, CTSC, CTSL, CX3CL1, CXADR, CXCL10, CXCL3, CXCL8, CYB561, CYCS, CYP19A1, CYP1B1, CYP21A2, CYP24A1, CYP2A7, CYP2J2, CYP2W1, CYP39A1, CYP4F11, CYP51A1, CYRIA, CYTH1, CYTH3, DAB2, DACH1, DAG1, DAGLB, DBT, DCN, DCTN2, DCTN3, DCTPP1, DDIT3, DDIT4L, DDR1, DDR2, DDX17, DDX20, DDX23, DEF8, DENND11, DENND2B, DEPDC1B, DGAT1, DGKB, DHCR24, DHRS1, DHRS2, DHRS3, DHX38, DIAPH1, DIAPH2, DICER1, DIP2C, DIXDC1, DKC1, DLEC1, DLGAP5, DMKN, DNAH6, DNAJB11, DNAJC19, DNAJC8, DNM1, DOK4, DPP6, DPY19L1, DPYSL2, DR1, DROSHA, DRP2, DSC2, DST, DSTN, DTNBP1, DTX3L, DTX4, DTYMK, DUSP3, DUSP6, DUSP7, DUT, DYNC2LI1, DYNLL2, DYRK1A, E2F1, E2F2, E2F6, E2F8, EBF3, EBP, ECT2, EDRF1, EFNB2, EGFR, EGLN1, EGLN3, EGR1, EGR3, EHF, EIF2AK2, EIF2AK3, EIF2S1, EIF3B, EIF3E, EIF4B, EIF4E, EIF4E3, EIF5, EIF5AL1, ELAVL1, ELAVL2, ELF2, ELF3, ELOC, ELOVL2, EMX2, ENDOD1, ENO2, ENO3, ENOSF1, ENPP2, EP300, EPB41, EPHA3, EPHA5, EPS15, EPS8, EPS8L1, ERBB3, ERCC5, EREG, ERGIC2, ERLIN2, ERVW-1, ESR1, ESYT1, ETS2, EVL, EXO1, EXOC5, EYA2, EZH2, F11R, F3, FAABTP, FABP3, FABP4, FABP5, FADS1, FAM110C, FAM153A, FAM43A, FAR2, FARS2, FASTKD3, FBLN2, FBLN5, FBN1, FBXO16, FBXO31, FBXO43, FBXO5, FBXW4, FCGR2B, FCGRT, FCHO1, FERMT2, FGB, FGF18, FGF9, FGFBP1, FGFR4, FGR, FHL1, FILIP1, FKBP3, FLNA, FLNB, FLOT2, FN1, FNBP4, FNIP2, FOSB, FOSL1, FOXB2, FOXC1, FOXD1, FOXJ3, FOXM1, FOXN3, FOXO1, FOXO3, FOXQ1, FRS2, FRZB, FSCN1, FSCN2, FSTL1, FTMT, FUT8, FYB1, FZD8, G0S2, G6PD, GABPB1, GABRA1, GABRB2, GABRP, GADD45B, GAL, GALK1, GALM, GALNT4, GALR2, GAMT, GART, GAS1, GASK1B, GATB, GATM, GBA1, GBP5, GCH1, GCK, GDA, GDPD1, GEM, GEMIN6, GET3, GFI1, GFOD1, GFRA3, GGA1, GGTA1, GIMAP5, GINS3, GJA1, GJB3, GLB1, GLDC, GLIPR1, GLO1, GLUD1, GMPR2, GNA12, GNA15, GNAI2, GNAI3, GNAS, GNG11, GNG2, GNG4, GNGT1, GNL1, GNL3, GNPDA1, GNPNAT1, GOLGA4, GOLGB1, GOLM1, GOT1, GOT2, GP1BA, GP5, GPAA1, GPATCH4, GPD1L, GPR107, GPR132, GPR137C, GPR160, GPR171, GPR183, GPR65, GPX3, GPX4, GRB2, GRB7, GRIA4, GRIN2A, GRM5, GRM7, GRN, GSDMB, GSK3A, GSKIP, GSPT1, GSTA1, GSTK1, GTF2E2, GTF2F2, GTF2H4, GTF2I, GTF2IRD2, GTPBP10, GUK1, GULP1, GUSB, GXYLT2, H2AC18, H2AC25, H2AC4, H2AC6, H2AZ1, H2BC3, H2BC5, H2BC9, H3-4, H3C12, H4C13, H4C14, H4C9, HAS3, HBB, HBD, HBEGF, HBG2, HCK, HDAC1, HDAC11, HDDC2, HEATR1, HERPUD2, HEXA, HGSNAT, HHATL, HINT1, HIP1R, HLA-DMA, HLA-DQA1, HLA-DQB1, HLA-E, HLA-F, HLF, HLX, HMCES, HMGA1, HMGB1, HMGCS2, HMGN3, HMGN4, HMMR, HNRNPA1, HNRNPA3, HNRNPF, HNRNPK, HNRNPLL, HNRNPU, HOXA10, HOXA2, HOXA6, HOXA9, HP, HPF1, HPGD, HPSE2, HR, HRAS, HRCT1, HS2ST1, HS6ST1, HSD11B1, HSP90AA1, HSPB7, HSPB8, HSPD1, HSPE1, HSPG2, HSPH1, HTR2B, HTR2C, HTR4, HYAL1, HYAL2, ICAM1, ID2, ID3, ID4, IDH2, IFI30, IFI35, IFI44, IFI44L, IFIT5, IFNA16, IFNA5, IFNG, IGBP1, IGF1, IGF2, IGF2BP2, IGFALS, IGFBP3, IGFBP5, IGFBP6, IGFBP7, IHH, IKBKB, IKBKG, IL10, IL13RA1, IL17RB, IL17RC, IL18, IL1B, IL1R1, IL22RA2, IL2RA, IL32, IL36RN, IL4, IL4R, IL6, IL6ST, IMP4, IMPA2, INA, INS, INSIG1, INTS11, IRAG1, IRF1, IRF3, IRF8, IRS1, ISOC1, ITCH, ITFG2, ITGA11, ITGA7, ITGAD, ITGAX, ITGB1, ITGB4, ITGB5, ITGB8, ITIH4, ITPK1, ITPR2, ITPR3, JAG1, JAG2, JAK1, JMJD8, JPT1, JUN, KALRN, KANK2, KCND2, KCNG1, KCNG3, KCNJ10, KCNJ8, KCNK1, KCNK10, KCNK15, KCNMB2, KCNMB4, KCNN4, KCNQ5, KDELR1, KDELR2, KDM5B, KDSR, KHDRBS3, KIAA0040, KIF11, KIF20A, KIF21A, KIF23, KIF2C, KIF3C, KIF5B, KIFC1, KITLG, KIZ, KLF10, KLF11, KLF9, KLK2, KLKB1, KPNA1, KPNA2, KRAS, KRT1, KRT15, KRT18, KRT19, KRT81, KRT86, KRTAP19-1, KRTAP9-9, KTN1, LAMA2, LAMA4, LAMA5, LAMB2, LAMB3, LAMB4, LAMC3, LAMP1, LAMP2, LAMP5, LAPTM4B, LAPTM5, LARP1, LASP1, LAX1, LCN2, LCOR, LDAF1, LDB2, LDLR, LEP, LETMD1, LFNG, LGALS2, LGALS3BP, LGALS4, LHCGR, LHFPL6, LIF, LIFR, LIG1, LIG3, LILRB3, LIMCH1, LIMK2, LIX1L, LMNB1, LMO2, LOC389831, LOC647264, LONP1, LPAR1, LPAR3, LPCAT1, LPIN1, LPIN2, LPP, LRIG1, LRIG2, LRP10, LRP1B, LRP4, LRP5, LRP6, LRRC17, LRRC8D, LRRN2, LRRTM2, LRWD1, LSM3, LST1, LTA4H, LTB, LTBP1, LTBP2, LTF, LUC7L3, LYN, LYPLA2, LYZ, MAD2L1, MAF, MAGEA3, MAGI3, MALT1, MAML1, MANF, MAOB, MAP2K1, MAP2K3, MAP3K11, MAP3K14, MAP3K6, MAP4K4, MAPK1, MAPK14, MAPK15, MAPK3, MAPK7, MAPK8, MAPKAPK3, MARK3, MAT2A, MATN4, MB, MBP, MBTD1, MBTPS2, MCM5, MCM6, MCM7, MCMBP, MCUR1, MDFIC, ME2, MED13L, MED23, MEF2A, MEGF10, MERTK, MESD, MET, METTL1, MFAP2, MFAP4, MFSD1, MGAM, MGLL, MGST3, MICAL1, MID1, MIF, MIS12, MIS18A, MITF, MIXL1, MKRN1, MLST8, MME, MMP14, MMP2, MNT, MNX1, MORF4L2, MOV10, MPEG1, MPHOSPH6, MPL, MPV17, MPZL1, MRPL19, MRPL34, MRPL44, MRPL58, MRPS12, MRPS34, MS4A4A, MSI2, MSRB2, MSX1, MT-ND3, MT1A, MT1F, MT1H, MT2A, MT3, MTA3, MTAP, MTERF3, MTHFD2, MTIF2, MTMR11, MTMR2, MTMR3, MTMR7, MTOR, MUC1, MUS81, MX1, MXD1, MXRA7, MYB, MYBBP1A, MYBL1, MYC, MYH11, MYL10, MYL11, MYL7, MYL9, MYLIP, MYO1D, MYO5A, N4BP2L2, NAA16, NAB2, NABP1, NAE1, NAGK, NANOS3, NAP1L1, NAT2, NAV2, NBN, NBR1, NCAM1, NCAPD2, NCAPG, NDEL1, NDRG2, NDUFA1, NDUFB2, NDUFB6, NECTIN4, NEDD4, NEDD4L, NEFH, NEFL, NELFE, NEMP1, NETO2, NEURL3, NFATC1, NFE2, NFE2L3, NFIL3, NFIX, NFKB1, NFKBIA, NGF, NHERF1, NIBAN1, NIBAN3, NKD1, NKG7, NKX3-1, NKX6-1, NLGN2, NMB, NMI, NMNAT1, NMS, NNT, NOL8, NONO, NOTCH3, NPB, NR0B2, NR6A1, NREP, NRG1, NRN1, NRP1, NSD2, NSMCE2, NT5C, NT5C1A, NTSR1, NTSR2, NUCLEOLIN, NUDT12, NUP133, NUP210, NUP62, OAS1, OASL, OAZ1, OGFOD3, OGG1, OLFM1, OLFM3, OLFML2A, OLR1, OPRD1, OPRK1, OPRM1, OR13H1, OR6K6, ORC6, ORMDL3, OSMR, OSTM1, P2RX6, P2RY6, P3H2, PACSIN1, PADI2, PAF1, PAFAH1B2, PAGE1, PAICS, PAK1, PAK6, PALLD, PAPPA, PARD6A, PARS2, PAWR, PBX3, PC, PCDHGA9, PCGF2, PCK2, PCLAF, PCNA, PCOLCE, PDCD10, PDCD4, PDCD6, PDE1B, PDE3B, PDE8B, PDE9A, PDGFA, PDGFB, PDGFD, PDGFRA, PDIA3, PDK1, PDK3, PDLIM3, PDLIM4, PDLIM5, PDPK1, PDX1, PDZK1, PEA15, PEG3, PERP, PEX11A, PEX16, PFKL, PFN2, PGK1, PGM1, PGRMC1, PHLDA1, PHLDA2, PHOX2B, PI4KA, PIAS2, PIEZO2, PIK3CA, PIK3CB, PIK3R1, PIK3R5, PIM2, PKP4, PLA2G6, PLA2R1, PLAAT3, PLAC8, PLCB2, PLCB4, PLCG2, PLD1, PLD2, PLEKHA7, PLEKHF2, PLIN1, PLIN2, PLK1, PLOD2, PLP1, PLP2, PLPP3, PLSCR1, PLTP, PLXNA1, PLXNC1, PNISR, PNLIP, PNO1, POGK, POLA2, POLD1, POLD3, POLE, POLE2, POLR2D, POLR2E, POLR2I, POLR3C, POLR3GL, POLR3K, POMC, PORCN, POU2F1, POU3F1, POU4F1, PPA1, PPBP, PPFIA1, PPIA, PPID, PPIH, PPM1A, PPP1CB, PPP1R15B, PPP1R2, PPP1R3C, PPP1R7, PPP2R1A, PPP2R5B, PRAF2, PRDM1, PRDX2, PRDX4, PRH1, PRIM2, PRKACA, PRKACB, PRKAR2B, PRKCA, PRKCB, PRKCD, PRKCE, PRKCI, PRKCQ, PRLR, PRND, PRPF6, PRPH2, PRSS3, PRXL2A, PSAP, PSAT1, PSEN2, PSIP1, PSMA2, PSMA3, PSMA5, PSMA7, PSMB3, PSMB5, PSMB6, PSMB7, PSMB8, PSMB9, PSMC2, PSMC4, PSMD11, PSMD12, PSMD13, PSMD3, PSMD4, PSMD8, PSMD9, PSME1, PSME2, PSME3, PSME4, PSPH, PSRC1, PSTPIP1, PTCRA, PTEN, PTGDS, PTGER2, PTGES, PTGR3, PTGS1, PTGS2, PTH, PTN, PTP4A1, PTPN1, PTPN13, PTPRA, PTPRC, PTPRJ, PTPRR, PTPRS, PTTG1, PTX3, PUDP, PURA, PUS3, PYCARD, PYGB, QNG1, QPCT, QSOX1, R3HDM4, RAB11FIP2, RAB17, RAB1A, RAB25, RAB2B, RAB32, RAB33A, RAB40B, RAB40C, RAB43, RAC1, RACGAP1, RAD51AP1, RAE1, RAF1, RAI2, RALGDS, RALGPS1, RAMP3, RANBP10, RANBP9, RAP1A, RAPGEF1, RAPGEF5, RASA1, RASEF, RASGRF2, RASGRP3, RASIP1, RASSF3, RBBP5, RBBP6, RBBP8, RBBP8NL, RBFOX2, RBKS, RBL1, RBL2, RBM3, RBM39, RBMS1, RBP4, RBPMS, RCAN1, RCHY1, RCN1, RDH11, RECQL5, REEP1, REG1A, RELA, RELB, RETREG1, REV1, RFC4, RFK, RGS1, RGS16, RHD, RHEB, RHOA, RHOBTB1, RHOC, RHOJ, RHOQ, RICTOR, RIN2, RIOK3, RNF138, RNF145, RNF43, RNH1, RP2, RPA1, RPA3, RPL12, RPL13A, RPL15, RPL18A, RPL24, RPL26L1, RPL36AL, RPL39L, RPL41, RPL7, RPLP2, RPS12, RPS23, RPS25, RPS29, RPS5, RPS6KA1, RPS6KB1, RRAS2, RREB1, RRM1, RRM2, RSPH1, RSU1, RTCB, RTL10, RTN4, RUNX1, RUNX2, RWDD2B, S100A10, S100A2, S100PBP, SAA1, SACS, SAE1, SAMD3, SAMD4A, SAMHD1, SAR1A, SATB1, SCAF11, SCAI, SCARB1, SCARB2, SCD, SCHIP1, SCML1, SCN2B, SCN3A, SDC2, SDC4, SEC62, SELENBP1, SELENOS, SELENOT, SELL, SELPLG, SEMA3C, SEMA4D, SEMA6A, SERPINB6, SERPINB8, SERPINE1, SERTAD2, SERTAD4, SET, SETD1A, SETX, SF3A2, SFTPA2, SFXN3, SGK3, SGMS1, SGO2, SGPP2, SGSH, SH3BP5, SH3KBP1, SHANK2, SHC2, SHMT1, SIK3, SIM2, SIN3B, SIPA1L3, SIRPA, SIX3, SKIC3, SKIL, SKP1, SKP2, SLC12A6, SLC15A4, SLC16A10, SLC17A4, SLC19A2, SLC1A3, SLC1A7, SLC22A5, SLC24A3, SLC25A30, SLC25A32, SLC25A39, SLC26A6, SLC27A2, SLC2A1, SLC2A3, SLC2A4, SLC2A5, SLC30A5, SLC31A1, SLC35D1, SLC35E3, SLC38A1, SLC39A14, SLC44A4, SLC5A4, SLC6A15, SLC7A11, SLC7A3, SLC7A4, SLC7A7, SLC9A8, SLFN12, SLFN12L, SLIT3, SLURP1, SMAD5, SMAD7, SMARCA1, SMARCD2, SMC4, SMC5, SMC6, SMIM13, SMURF2, SNAP25, SNCA, SND1, SNRPE, SNRPN, SOCS3, SOD1, SOD2, SOS1, SOS2, SOX4, SPARC, SPCS3, SPHK1, SPHK2, SPRED1, SPRR1A, SPRR1B, SPRY1, SPTAN1, SPTLC2, SRC, SRD5A1, SREBF1, SRGN, SRM, SRP54, SRPK1, SRPX2, SS18, SSB, SSBP1, SSTR1, ST3GAL2, ST6GALNAC4, ST6GALNAC6, ST8SIA1, STAG1, STAG2, STAM, STAM2, STAMBPL1, STAP1, STAT1, STAT5A, STC1, STC2, STEAP1, STEAP4, STK11, STK39, STK4, STMN1, STOM, SUCLG1, SUCLG2, SUFU, SULF1, SUMF2, SUMO1, SUPT16H, SUPT20H, SUSD3, SUZ12, SVIL, SYF2, SYNCRIP, SYNE2, SYNPO2, SYT1, SYTL2, TAB2, TAC4, TAF12, TAF1C, TAF7, TAF9, TAGLN, TAGLN2, TALDO1, TANGO2, TARP, TAS2R45, TASOR2, TATDN2, TAX1BP3, TBC1D1, TBC1D9, TBCA, TBR1, TBX5, TCF12, TCF4, TCF7, TCF7L1, TCN1, TDO2, TDRD7, TEAD4, TEK, TERF1, TERT, TEX15, TFAP2C, TFDP1, TFEC, TFF3, TFPI, TFRC, TGFBR3, TGIF1, TGIF2, TGS1, TH, THBS2, THEM6, THEMIS2, THUMPD3, TIAM1, TIMM10B, TIMM8B, TIMM9, TIMP2, TIRAP, TJP1, TLCD4, TLE1, TLR1, TLR2, TLX1, TM4SF1, TMBIM4, TMC8, TMED5, TMED9, TMEM131L, TMEM134, TMEM158, TMEM167A, TMEM171, TMEM205, TMEM258, TMEM268, TMEM45A, TMEM74B, TMPO, TMPRSS2, TMTC3, TNFAIP3, TNFRSF1A, TNFRSF1B, TNFRSF21, TNFSF10, TNMD, TNNC1, TNNI3K, TNPO1, TOB1, TOMM34, TOP1, TOP2A, TOPBP1, TOR3A, TOX, TOX3, TP53INP1, TP63, TPD52, TPK1, TPP2, TRAF2, TRAF4, TRAF5, TRAK2, TRIB3, TRIM21, TRIM29, TRIM32, TRIM37, TRIM38, TRIM9, TRIP13, TRMT1, TSC22D3, TSPAN3, TSPAN4, TSPO2, TSPYL2, TST, TTK, TUBA3C, TUBA4A, TUBB, TUBB1, TUT7, TWIST1, TYMP, UBA1, UBA3, UBA52, UBAP2L, UBD, UBE2C, UBE2E3, UBE2G1, UBE2H, UBE2S, UBE3A, UBE4B, UBR2, UBR7, UBTD1, UCK2, UGT1A5, UGT1A8, UGT2B15, ULK1, UNKL, UPK1B, UQCRHL, USF1, USH2A, USP1, USP10, USP14, USP18, USP2, USP4, USP47, USP9X, UTP18, UTP3, UTRN, UTS2B, VAMP2, VAPB, VBP1, VCAM1, VCPIP1, VEGFA, VEGFC, VEGFD, VIM, VOPP1, VPS28, VPS4A, VPS4B, VSIG10, VSNL1, VSTM2A, VWCE, WARS1, WASF3, WDR1, WDR36, WDR37, WDR91, WIF1, WIPF1, WNT1, WNT16, WNT4, WTAP, WWOX, WWTR1, YES1, YKT6, YWHAB, YWHAE, YWHAG, YWHAH, YWHAZ, ZBTB10, ZBTB18, ZBTB20, ZC3H12C, ZC3HAV1, ZFP36L1, ZFR, ZMAT3, ZMPSTE24, ZMYND19, ZNF106, ZNF146, ZNF217, ZNF280D, ZNF33A, ZNF462, ZNF516, ZNF521, ZNF583, ZNF587, ZNF609, ZNF652, ZNF7, ZNF862, ZNRF2, ZYG11B

Column: ADVS-8-2101458-s006.xlsx-S_Table_8_1_TCGA-Unnamed_61
Caption: Supporting Table 8.1  Click here for additional data file
Genes (1814): A2M, AAR2, ABCA1, ABCA12, ABCA3, ABCA4, ABCA5, ABCB1, ABCC5, ABCD4, ABCF2, ABCG1, ABHD14A, ABHD15, ABHD2, ABHD3, ABL1, ABLIM3, ABR, ABTB2, ACAA1, ACAA2, ACKR3, ACOT13, ACOT4, ACOX1, ACSL1, ACSL4, ACSM3, ACSS3, ACTG1, ACTG2, ACTN2, ACTR3, ACVR2A, ACY1, ADAM17, ADAMTS15, ADAMTS3, ADAMTSL4, ADCY3, ADCY6, ADCY8, ADD3, ADGRF5, ADGRG1, ADGRG6, ADH1B, ADH5, ADH6, ADIRF, ADK, ADM, ADO, ADRA2B, AGAP1, AGFG1, AGPAT2, AGT, AIF1, AIG1, AIM2, AK7, AKAP10, AKAP12, AKAP9, AKR7A2, AKT2, AKTIP, ALAD, ALDH1A1, ALDH1L1, ALDH3A2, ALDH9A1, ALDOA, ALDOC, ALG3, ALMS1, AMD1, ANGEL2, ANK2, ANKFY1, ANKLE2, ANKRD6, ANLN, ANP32B, ANXA1, ANXA11, ANXA2, ANXA4, AP1S3, AP2B1, AP3B1, AP3D1, AP4S1, APBB1IP, APBB2, APC, APH1A, APOBEC3B, APOE, APOL3, APP, APPBP2, APTX, AQP3, ARAF, AREG, ARF6, ARFGAP3, ARFRP1, ARHGAP17, ARHGAP19, ARHGAP35, ARHGAP9, ARHGDIA, ARHGEF18, ARHGEF25, ARHGEF3, ARHGEF40, ARL6IP5, ARPC1B, ARX, ASAH2, ASCL1, ASF1B, ASGR1, ASNS, ASPN, ASS1, ATAD2B, ATF1, ATF3, ATF4, ATG101, ATG4D, ATP11B, ATP13A2, ATP1A2, ATP2A1, ATP2A2, ATP2B4, ATP4B, ATP5F1C, ATP5MF, ATP5MG, ATP6V0E1, ATP6V0E2, ATP6V1D, ATP8A1, ATP8B1, ATXN10, AVIL, AVP, AVPR2, AXL, B2M, BAD, BAG1, BAMBI, BBX, BCAT1, BCKDHA, BCL2A1, BCL6, BDKRB2, BEND7, BEX1, BGN, BHLHE40, BICD2, BICDL1, BIRC2, BLVRA, BMERB1, BMP1, BMP4, BMPR1A, BMPR1B, BNIP3, BNIPL, BRCA1, BRCA2, BRF1, BRIX1, BSPRY, BTBD10, BTBD8, BTG1, BUB1, C11orf58, C1QTNF12, C1S, C2CD5, C4orf46, CA1, CA12, CACNA1I, CACNA2D4, CACNG3, CALHM5, CALM1, CALM3, CAMK2A, CAMK2G, CAMKK2, CAMSAP3, CAND2, CAP2, CAPN3, CAPN6, CAPS2, CASP8, CAV1, CAVIN1, CBLB, CBR1, CBX1, CCDC148, CCDC85B, CCDC85C, CCL18, CCL22, CCL23, CCL25, CCL3, CCM2L, CCN1, CCN5, CCNB1, CCND1, CCND3, CCNF, CCPG1, CCR5, CCT2, CD1D, CD2, CD276, CD40, CD5, CD53, CD55, CD58, CD59, CD68, CD79A, CD82, CD8A, CD9, CD99, CDC14B, CDC20, CDC23, CDC42, CDC42EP5, CDC50A, CDC6, CDCA5, CDCA7, CDCA7L, CDH1, CDH6, CDK1, CDK14, CDK16, CDK18, CDK19, CDK2AP1, CDK4, CDK6, CDK7, CDKN1A, CDKN1C, CDKN2C, CDT1, CEACAM6, CEBPE, CEL, CELF2, CELSR1, CENPN, CENPP, CENPV, CENPW, CEP70, CEP72, CERS4, CES3, CFB, CFH, CFP, CHCHD4, CHD1, CHD7, CHGA, CHPF, CHPT1, CHRNB1, CHRNB4, CHST11, CHSY1, CHUK, CIITA, CILK1, CKS2, CLCA2, CLDN16, CLDN18, CLDN4, CLEC1A, CLEC2B, CLEC2D, CLIC1, CLIC4, CLIP4, CLPTM1, CLTA, CLTC, CLVS2, CMPK1, CMTR1, CNN1, CNOT2, CNOT6, CNOT9, CNTN4, CNTNAP2, COA3, COG6, COL13A1, COL1A2, COL27A1, COL4A1, COL4A5, COL4A6, COL5A1, COL6A2, COL6A3, COL8A1, COPZ2, CORO1A, CORO1C, CORO2B, COX6C, COX7A2L, COX7B2, CPA3, CPEB2, CPEB4, CPLX1, CPPED1, CPSF6, CR1L, CRACD, CREBZF, CRLS1, CRYAB, CSF1, CSF2, CSF2RA, CSH1, CSNK1E, CSNK2A2, CSRP2, CST3, CSTF1, CTNNA2, CTNNB1, CTNND1, CTSB, CTSF, CTSG, CTSK, CTTN, CUL1, CUL7, CXADR, CXCL10, CXCL11, CXCL12, CXCL2, CXCL6, CXCL8, CXCL9, CYB5D1, CYBA, CYBRD1, CYC1, CYP24A1, CYP2E1, CYP3A43, CYP4A22, CYTH3, D2HGDH, DACT1, DAD1, DBF4, DBP, DCAF15, DCLK1, DCLRE1A, DCN, DCP2, DCPS, DCT, DCUN1D2, DDAH1, DDIT4, DDT, DDX31, DEFA1B, DENND2B, DEPDC7, DESI2, DGCR6, DGKB, DGKG, DHRS9, DIABLO, DKK4, DLG1, DLX2, DLX5, DNAI1, DNAI2, DNAJA1, DNAJB11, DNAJB6, DNAJC12, DNMT1, DNPH1, DNTTIP2, DOCK1, DOCK2, DOCK8, DPP3, DPT, DPY19L1, DRG2, DSEL, DTL, DTX4, DUSP1, DUSP3, DUSP4, DUSP6, DUSP9, E2F2, E2F8, EBP, ECHDC2, EDC4, EDN2, EEF1A1, EEF1E1, EEF2, EFHC1, EFHD2, EFNA3, EFS, EGF, EGR3, EHHADH, EIF2AK4, EIF2S2, EIF3C, EIF4B, EIF4G2, EIF4G3, ELAPOR1, ELAVL2, ELF1, ELF3, ELF4, ELK3, ELMOD1, ELOB, ELOC, EMCN, EMID1, EMP1, ENPP1, ENTREP3, EP300, EPB41L3, EPB41L4B, EPHA4, EPHB2, EPHB3, EPHX1, EPM2AIP1, EPPK1, EPS15, ERBB3, ERCC4, ERLIN2, ERRFI1, ETFB, ETS1, ETV5, EVI5, EVPL, EXO1, EXOSC2, EXT1, F10, F11R, FABP2, FABP3, FABP4, FABP5, FABP6, FADS3, FAH, FAM120A, FAM13B, FAM149A, FAM162A, FAM3D, FAM47B, FANCC, FANCF, FANCI, FAR2, FARSA, FAS, FAT4, FBLN7, FBN1, FBXO28, FBXO45, FCER1A, FCF1, FCGR2A, FEN1, FES, FFAR2, FGF12, FGF6, FGF8, FGFR2, FGL2, FHL1, FILIP1L, FKBP1A, FKBP5, FLOT2, FMO1, FMOD, FNBP1, FNTA, FOS, FOXC2, FOXD1, FOXF1, FOXM1, FOXO1, FOXO3, FPR2, FPR3, FRMD3, FRMD5, FRY, FRZB, FSD1L, FST, FSTL1, FTL, FUBP3, FUCA1, FUS, FUT4, FXYD3, FYN, FZD3, FZD6, FZD7, G3BP1, GAB1, GABARAP, GABARAPL1, GABRA2, GABRA6, GABRB3, GADD45B, GALC, GALNT1, GALR1, GAPDH, GATA4, GBE1, GBP1, GBP7, GCKR, GDF15, GDF6, GDPD2, GDPD5, GFI1, GFRA1, GGT7, GINS2, GJA1, GK3, GLI1, GLIPR2, GLTP, GLUL, GLYAT, GMDS, GMNN, GNA11, GNA13, GNAI3, GNAO1, GNAS, GNAZ, GNG10, GNG11, GNG12, GNGT2, GNPDA1, GOLGA1, GOLT1B, GPATCH8, GPC4, GPD1, GPHN, GPN2, GPR107, GPR158, GPR160, GPR37, GPR68, GPRC5A, GPRC6A, GPX4, GRAMD1C, GRB2, GREB1, GRK1, GSDMD, GSK3A, GSTA4, GSTM4, GSTT1, GTF2F1, GTF2F2, GTF2H5, GTSE1, GUCY1A1, GUCY1B1, H2AC14, H2AC17, H2AC18, H2AC20, H2AC4, H2AC6, H2AJ, H2AX, H2AZ1, H2AZ2, H2BC12, H3C10, H4C14, H4C3, H4C9, HAGH, HAUS2, HAUS3, HBEGF, HCLS1, HCN2, HDAC1, HDAC9, HDGF, HDLBP, HEATR6, HELT, HERPUD1, HES1, HEXB, HHIP, HIBADH, HIF1A, HIGD1A, HINT1, HIVEP3, HK2, HLA-A, HLA-DMA, HLA-DQA2, HLA-DQB1, HLA-DRA, HLA-DRB3, HLA-DRB4, HLA-E, HLCS, HLF, HMCES, HMGA1, HMGB2, HMGCR, HMGCS2, HMGN1, HMMR, HNMT, HNRNPA1, HNRNPA2B1, HNRNPA3, HNRNPC, HNRNPH3, HNRNPUL1, HOATZ, HOXA11, HOXA7, HOXB3, HOXC13, HOXC9, HP, HPF1, HPRT1, HPS1, HR, HS2ST1, HS3ST3A1, HSD11B2, HSD17B10, HSD17B14, HSD17B2, HSD17B8, HSD3B1, HSP90AA1, HSPA14, HSPE1, HTRA1, HYCC1, ICAM2, ICAM4, ICAM5, ID2, ID3, ID4, IDE, IER5, IFI27, IFI35, IFIH1, IFIT1, IFNA4, IFNAR1, IFNG, IFT140, IFTAP, IGBP1, IGF1R, IGF2R, IGFALS, IGFBP2, IGFBP3, IGFBP4, IGSF3, IGSF5, IKBIP, IKBKB, IKBKG, IL13, IL17RB, IL1B, IL1R1, IL4R, IL5RA, IL6, IL7, IL7R, ILRUN, INHBA, INHBB, INO80B, INPP5B, INS, INTS7, IRAK1, IRF8, IRF9, IRS1, ISL1, ITGA2B, ITGA3, ITGA5, ITGAL, ITGB1, ITGB4, ITGB5, ITK, ITPR1, ITPR2, ITPR3, JAG2, JAK2, JAM3, JCAD, JPH3, JPT1, JUNB, JUP, KANSL1, KATNA1, KCNA3, KCNE5, KCNH1, KCNH6, KCNJ12, KCNJ3, KCNJ6, KCNMB2, KCNN4, KCNQ1, KCNS1, KCTD11, KCTD7, KDELR2, KDELR3, KDM3A, KDM4B, KDR, KHDRBS2, KIAA0513, KIF14, KIF16B, KIF20A, KIF4A, KIR2DL5A, KLF2, KLF4, KLF5, KLF6, KLHL21, KLHL41, KLHL6, KLRD1, KMT2A, KNL1, KNTC1, KPNB1, KRAS, KRIT1, KRT14, KRT81, KRT86, KYNU, LAMA2, LAMB3, LAMC2, LAMP1, LAP3, LARP7, LASP1, LATS2, LBR, LBX1, LCLAT1, LDLRAD4, LECT2, LENG8, LEPR, LGALS1, LGALS3, LHFPL6, LHX3, LIAS, LIG3, LIMK1, LIPT2, LMAN1, LMO4, LONRF2, LOX, LOXL4, LPA, LPCAT1, LPP, LRFN3, LRP10, LRP1B, LRP6, LRRC1, LRRC14, LRRC17, LRRC32, LRRK2, LRRN2, LRRTM4, LSAMP, LSM7, LUC7L2, LYAR, LYL1, LYN, LYPLA2, LYSMD4, LYZL6, MACC1, MAGEA12, MAGEC1, MAGED1, MAGED2, MAGOH, MALL, MALT1, MAN2A2, MAP1LC3C, MAP2K2, MAP2K3, MAP2K5, MAP2K6, MAP3K1, MAP3K14, MAP3K6, MAP4K1, MAP7, MAP7D3, MAPK1, MAPK11, MAPK12, MAPK13, MAPK8, MAPK8IP2, MAPRE1, MARK2, MBD2, MBD6, MBNL2, MBNL3, MBOAT1, MBTPS1, MC4R, MCL1, MCM10, MCM3, MCM4, MCM5, MCM6, MCM7, MCOLN2, MCTP1, MCTS1, MDM2, MEA1, MED11, MED13L, MEF2C, MELK, METAP2, METRN, MFGE8, MFN2, MFNG, MFSD11, MFSD2A, MFSD8, MGAT1, MGAT4B, MIA, MICB, MID1, MIGA1, MIMS2, MINDY3, MKI67, MKNK2, MKRN1, MLLT11, MLXIPL, MMD, MMP1, MMP19, MMP2, MMP24, MMP28, MMP3, MMP8, MOB3B, MPG, MPHOSPH9, MPP2, MRE11, MRPL11, MRPL12, MRPL53, MRPS15, MRPS22, MS4A3, MSL2, MSR1, MST1, MSX1, MT-ND4, MT1H, MT2A, MTAP, MTARC1, MTCL2, MTDH, MTERF1, MTHFD1, MTMR4, MTOR, MTURN, MUC4, MX2, MYBL2, MYC, MYCT1, MYF5, MYH3, MYH9, MYL10, MYL3, MYL7, MYL9, MYLK, MYO1D, MYO9B, N4BP1, N4BP2L1, NAA15, NAALADL1, NABP1, NAPG, NARS1, NAV1, NBL1, NCAPH, NCBP3, NCF1, NCKIPSD, NCLN, NCOA1, NCOA2, NCOR2, NDC80, NDN, NDRG4, NDUFA13, NDUFB3, NDUFB7, NDUFV3, NEDD8, NEFH, NEGR1, NEK2, NEK6, NELFCD, NFATC2, NFATC4, NFE2L1, NFIB, NFKB1, NFKB2, NFKBIZ, NFYA, NFYC, NGRN, NHSL3, NID1, NKG7, NKIRAS1, NLRP1, NLRP2, NMRK1, NOCT, NOL12, NOL8, NOP16, NOP56, NOTO, NPM1, NPY2R, NR1D1, NR1I2, NR2C1, NR4A1, NR4A3, NRAS, NRCAM, NREP, NRG1, NRL, NSD2, NTAN1, NTAQ1, NTHL1, NTN1, NTRK3, NUDT4, NUMA1, NUP93, NXNL2, NXPE2, OAS1, OASL, OAT, OGFR, OIP5, OLFML2B, OLFML3, OMD, ONECUT2, OPLAH, OPN3, OR2T34, OR6C74, OR6N1, OR9K2, ORC1, OSBPL8, OSMR, OTUD4, P2RX1, P2RX5, PA2G4, PABIR1, PABPC1L, PACS1, PAG1, PAICS, PAIP1, PAK1, PALLD, PAM, PANK1, PAPOLA, PARD3, PARD6A, PARD6G, PARM1, PAX6, PBLD, PCBD1, PCBP2, PCDH17, PCDH7, PCK2, PCLAF, PCNX1, PCOLCE2, PCP4, PDAP1, PDE4A, PDE4DIP, PDE6B, PDGFB, PDGFRA, PDGFRB, PDIA3, PDK1, PDK4, PDLIM3, PDLIM4, PDLIM5, PDPN, PDS5B, PDXK, PDZK1, PDZK1IP1, PEBP1, PELO, PER3, PERP, PEX2, PFKFB3, PFKFB4, PGAP1, PGAP2, PGBDF, PGC, PGF, PGK1, PGM1, PHACTR1, PHB1, PHF3, PHLDA2, PHLDA3, PHPT1, PI3, PIDD1, PIGY, PIK3CA, PIK3CB, PIK3CD, PIK3IP1, PIK3R1, PIK3R2, PIK3R3, PIK3R5, PIP, PIPOX, PIWIL4, PLA2G12A, PLA2G4A, PLAAT2, PLAT, PLAUR, PLCB3, PLCZ1, PLD3, PLEKHA1, PLET1, PLIN3, PLOD2, PLP1, PLPP3, PLTP, PLXDC1, PLXNA3, PLXND1, PML, PMPCA, PNMA1, PNOC, POF1B, POLA1, POLE2, POLR1C, POLR2E, POLR2F, POLR2J, POLR2L, POLR3A, POLR3K, POMZP3, POU2F1, PPARA, PPARGC1B, PPBP, PPIB, PPID, PPIL6, PPM1H, PPM1N, PPP1R7, PPP1R8, PPP2CB, PPP2R1B, PPP2R3A, PPP3CB, PPP3R1, PPRC1, PRDX2, PRELID1, PREP, PRG4, PRICKLE1, PRIM1, PRKACA, PRKCB, PRKCE, PRKCSH, PRKDC, PRKG1, PRKX, PROM1, PRRC2B, PRRC2C, PRRX2, PRSS22, PRSS8, PRXL2A, PSAPL1, PSCA, PSG1, PSIP1, PSMA2, PSMA3, PSMA4, PSMA6, PSMB1, PSMB10, PSMB3, PSMB4, PSMB6, PSMB7, PSMB8, PSMB9, PSMC3, PSMD10, PSMD12, PSMD13, PSMD4, PSMD5, PSMD8, PSMD9, PSME1, PSME2, PSME4, PSMF1, PSMG1, PTAFR, PTAR1, PTEN, PTGES, PTGES3, PTGIR, PTGIS, PTH2R, PTHLH, PTP4A3, PTPN1, PTPN11, PTPN13, PTPN14, PTPRF, PTPRM, PTPRZ1, PTTG1, PTX3, PUS10, PXN, PYCR1, PYY, QDPR, RAB11FIP1, RAB2A, RAB2B, RAB30, RAB38, RAB40C, RAB4A, RAC1, RAD23A, RAD23B, RAD52, RAF1, RAP2C, RARA, RARS1, RASA1, RASD2, RASEF, RASGRF1, RASGRP3, RB1, RBAK, RBBP5, RBBP6, RBFOX2, RBKS, RBM12, RBM14, RBM25, RBM7, RBM8A, RBP7, RBPJ, RBX1, RDH10, RDX, RELA, RESF1, RFC2, RFC3, RGL3, RGR, RGS10, RGS13, RGS4, RGS5, RHO, RHOB, RHOBTB3, RHOQ, RIGI, RIPK4, RIT2, RMI1, RND1, RND3, RNF128, RNF213, RNF24, RNF7, RNFT1, ROBO3, ROR2, RORB, RPE, RPL10A, RPL13, RPL13A, RPL17, RPL21, RPL22, RPL26, RPL28, RPL6, RPL7A, RPLP1, RPN1, RPS16, RPS18, RPS24, RPS27A, RPS27L, RPS6KA2, RPS6KA5, RPSA, RRAGA, RRAGD, RRBP1, RRM1, RRM2, RRN3, RSRP1, RSU1, RTCB, RUNX1, RYK, S100A4, S100A8, S1PR3, SACK1D, SAMD9L, SAP30, SAPCD2, SAR1B, SARAF, SART3, SAT1, SATB2, SBSPON, SCARB2, SCD, SCYL2, SDC2, SDF2L1, SDR9C7, SECTM1, SEL1L, SELENOI, SELENOM, SELP, SEMA4C, SEPHS1, SERINC3, SERPINA1, SERPINB2, SERPINB8, SERPINC1, SERPINE1, SERPINF2, SERPINI1, SERTAD1, SF3B4, SFN, SFRP1, SFRP2, SFXN3, SGK1, SGO1, SGSM3, SH2B1, SH3BP5, SH3GL3, SH3GLB2, SHC1, SHMT2, SHOX2, SIGLEC15, SIGLEC5, SIGMAR1, SKP2, SLAMF7, SLBP, SLC12A1, SLC12A2, SLC15A3, SLC15A5, SLC16A5, SLC18A3, SLC1A1, SLC1A4, SLC1A5, SLC20A1, SLC24A3, SLC24A4, SLC25A3, SLC25A38, SLC25A4, SLC25A6, SLC26A1, SLC27A1, SLC29A1, SLC29A4, SLC2A1, SLC2A10, SLC2A3, SLC2A4, SLC30A7, SLC35D2, SLC35F6, SLC35H1, SLC38A6, SLC39A14, SLC39A4, SLC43A1, SLC45A4, SLC5A12, SLC5A3, SLC6A11, SLC6A8, SLC71A2, SLC7A1, SLIRP, SLIT1, SLIT3, SMAD9, SMARCA4, SMARCA5, SMC1A, SMG1, SMNDC1, SMOC1, SMOX, SNN, SNRPB, SNTB1, SNX1, SNX7, SOCS2, SOCS3, SOD1, SOD2, SORD, SOS1, SOS2, SOX4, SPARC, SPON1, SPP1, SPRED2, SPTB, SQOR, SREBF2, SRGN, SRM, SRPX, SRSF11, SRSF2, SRSF6, SRSF9, ST3GAL3, ST3GAL4, ST3GAL5, ST8SIA1, ST8SIA6, STAT3, STAT5A, STAT6, STC1, STK10, STMN1, STOX1, STRADB, STX10, STX11, STX16, STX1A, SUCLG1, SULF1, SUMF2, SUMO1, SUPT16H, SUPT6H, SYBU, SYN3, SYNE2, SYNJ2, SYNM, SYNPO2L, SYPL1, SYT4, TAB2, TAC1, TACSTD2, TAF10, TAF9, TAFA3, TAFA5, TAGLN, TAP2, TARBP1, TARS2, TAS2R8, TBC1D15, TBCB, TCEA3, TCF3, TCF7, TCF7L1, TCIM, TEFM, TEX12, TFDP1, TFPI, TGFA, TGFB1, TGFB3, TGFBR1, THEMIS2, THRA, TIE1, TIGIT, TIMM10B, TIMP1, TIMP2, TIPARP, TIRAP, TJP2, TK1, TLE2, TLE3, TLE4, TLX1, TM4SF1, TM6SF1, TM7SF2, TM9SF3, TMBIM6, TMCC1, TMEM116, TMEM130, TMEM164, TMEM176B, TMEM255A, TMEM26, TMEM45B, TMEM67, TMEM87B, TMEM9B, TMPRSS4, TMT1A, TMTC1, TMTC2, TNF, TNFRSF10A, TNFRSF10B, TNFRSF12A, TNFRSF1A, TNFSF10, TNFSF13, TNIK, TNNC1, TNNI2, TNNT1, TNPO1, TOB1, TOP2A, TP53, TPD52L1, TPM3, TPM4, TPPP3, TPR, TPSAB1, TRABD2A, TRAFD1, TRAIP, TRANK1, TREX1, TRH, TRIM14, TRIM2, TRIM25, TRIO, TRIP13, TRIT1, TRPC1, TSC1, TSC2, TSC22D2, TSHR, TSLIG3A, TSLP, TSPAN12, TSPAN3, TSPAN4, TSPAN8, TSPOAP1, TSSC4, TTC3, TTR, TUBA1A, TUBA3D, TUBA4A, TUBGCP5, TWF2, TWSG1, TXNRD1, TXNRD3, TYMS, TYROBP, U2AF2, UBA1, UBA52, UBAC1, UBAP2L, UBE2G2, UBE2J2, UBE2K, UBE2S, UBE3B, UBXN1, UGCG, UGT1A6, UGT1A7, UGT1A9, UGT2B10, ULK1, UNG, UQCC2, UQCR11, UQCRQ, USF2, USP14, USP18, USP38, USP42, UTS2R, UVSSA, VAMP1, VAMP3, VARS2, VAT1, VAV2, VAV3, VBP1, VCAM1, VCAN, VCL, VEGFA, VEGFB, VGF, VGLL1, VIL1, VKORC1, VLDLR, VNN1, VPREB3, VPS35, VPS37C, VPS8, VSNL1, VTN, VWF, WAPL, WDR26, WDR48, WDR75, WEE2, WIPI2, WNT10B, WNT8B, WSB1, WWC2, WWOX, XAF1, XIAP, XRCC1, XRCC6, YBX3, YES1, YPEL1, YWHAG, YWHAZ, ZBTB18, ZCCHC8, ZDHHC13, ZDHHC7, ZDHHC8, ZFP36L1, ZFP36L2, ZFP90, ZFP91, ZFPM1, ZG16, ZGPAT, ZHX2, ZHX3, ZMAT1, ZMYM1, ZMYM2, ZMYM6, ZNF160, ZNF165, ZNF185, ZNF22, ZNF226, ZNF229, ZNF230, ZNF273, ZNF3, ZNF318, ZNF37A, ZNF546, ZNF554, ZNF599, ZNF641, ZNF768, ZNF84, ZNRF2, ZWINT
